Paper: PMC12495153
Gene lists read by software from the paper's tables and supplementary files (Rummagene). Names were converted to human gene symbols, whatever the organism studied; row order is not kept.

Column: mmc2.docx-1-Gene
Genes (19): ATP2A2, CAPZA1, DLAT, DLD, GPI, HK1, LDHA, LDHB, MYBPC2, MYL1, MYL2, PDHA2, PDHB, PDK1, PDK3, PDK4, PDP1, PGM1, TNNC1
